Source: Rummagene, which extracts columns of genes from supplementary tables. Genes are given as human symbols even where the study used another organism, and not in the table's order.

Genes (5): TGFB3 FGFR1 SNAI2 KRT5 CAV1
Column: medi-102-e36473.nxml--Gene
Caption: Hub genes were input into TargetScan to search for related miRNAs (Table **1**)  A summary of miRNAs that regulate hub genesCAV1FGFR1KRT5SNAI2TGFB3

Paper: PMC10713156
